Source: Rummagene, which extracts columns of genes from supplementary tables. Genes are given as human symbols even where the study used another organism, and not in the table's order.

Genes (13): ETV5, FBXL17, MAP2K5, RPTOR, CDK6, FOSL1, CADM2, WNK1, IGF1R, DDC, FTO, MAD1L1, PDE4B
Column: 10-1055-a-1980-8852.nxml--Gene
Caption: 50 potential existing drugs, which have been divided into three drug–gene interaction types ( **Table 2**)  The available drugs that can target the common genesCDK6RPTORPDE4BFTOMAD1L1DDCFBXL17MAP2K5WNK1IGF1RFOSL1ETV5CADM2

Paper: PMC9981277
